Gene lists read by software from the paper's tables and supplementary files (Rummagene). Names were converted to human gene symbols, whatever the organism studied; row order is not kept.

Genes (29): ANKRD11, B3GALT2, CCDC34, CUX2, DAPK1, DNAJC21, GK, ISG15, LGALS8, MIGA2, NKX2-5, PACC1, PDK4, PNISR, PPP1R12A, PRPF40A, RFC1, SGMS1, SNRPD1, SON, STAG1, SUB1, TAOK3, TAX1BP1, THOC2, TMED5, WDR45B, ZNF292, ZWINT
Column: pone.0045842.s002.doc-0-Unnamed_0
Caption: **Table S1**  Genes significantly changed over time in SARS-CoV infected ferret lungs following reinfection. (DOC)  Click here for additional data file

Paper: PMC3454321
